Source: Rummagene, which extracts columns of genes from supplementary tables. Genes are given as human symbols even where the study used another organism, and not in the table's order.

Genes (28): TENM1 ARHGAP36 CLDN16 DCSTAMP TMT1B LIPH KCNIP4 LYVE1 HMGA2 PGA5 PDZK1IP1 LAMB3 FN1 RERGL GABRB2 CHRDL1 SERPINA1 AGR3 ZCCHC12 CITED1 CA4 VIT MUC21 HLA-DQB2 TCEAL2 NGEF PLA2R1 OGN
Column: mbrc-11-133.nxml--Unnamed_0
Caption: as hub genes: FN1, IL6, MMP9, DCN, COL1A1, PROM1, FGF13, KIT, KRT19, and MFAP4 (**Table 3**)  List of hub nodes and their scoresFN1IL6MMP9DCNCOL1A1PROM1FGF13KITKRT19MFAP4

Genes (31): ADH1B RELN ODAM DPT SRARP SCARA5 PI16 LIX1 GDF10 AOX1 LRP1B KCNIP4 APOD CRABP1 CCL21 AGR3 CDH16 MYOC OGN TFF3 SEMA3D DPP6 GPC3 OCA2 ZNF804B EDN3 MT1H PKHD1L1 KCNA1 ELAPOR1 PLA2R1
Column: mbrc-11-133.nxml--Unnamed_4
Caption: as hub genes: FN1, IL6, MMP9, DCN, COL1A1, PROM1, FGF13, KIT, KRT19, and MFAP4 (**Table 3**)  List of hub nodes and their scoresFN1IL6MMP9DCNCOL1A1PROM1FGF13KITKRT19MFAP4

Genes (10): FN1 MFAP4 IL6 KIT MMP9 PROM1 COL1A1 DCN FGF13 KRT19
Column: mbrc-11-133.nxml--Unnamed_1
Caption: as hub genes: FN1, IL6, MMP9, DCN, COL1A1, PROM1, FGF13, KIT, KRT19, and MFAP4 (**Table 3**)  List of hub nodes and their scoresFN1IL6MMP9DCNCOL1A1PROM1FGF13KITKRT19MFAP4

Paper: PMC9661674
